Source: Rummagene, which extracts columns of genes from supplementary tables. Genes are given as human symbols even where the study used another organism, and not in the table's order.

Genes (8): MLXIPL APOE USF2 FADS2 HPRT1 HMGCR MAFB SORT1
Column: pone.0138064.s009.docx-0-Gene
Caption: Germany with random hexamer [p(dN)6] primers (Roche, Basel, Switzerland). Primer sequences are provided in **S1 Table**  Primer and probes for gene expression analysis.(DOCX)  Click here for additional data file

Genes (6): FADS2 MLXIPL APOE SORT1 MAFB HMGCR
Column: pone.0138064.s010.docx-0-Gene
Caption: and primers were obtained from Applied Biosystems (Darmstadt, Germany). Primer sequences are listed in **S2 Table**  Primer sequences for genotyping.(DOCX)  Click here for additional data file

Paper: PMC4573320
